Paper: PMC4560641
Gene lists read by software from the paper's tables and supplementary files (Rummagene). Names were converted to human gene symbols, whatever the organism studied; row order is not kept.

Column: v1.xml-Table_2-Antigen
Genes (26): BCL2 CCDC68 CTAG1B CTAG2 DOK2 DYRK3 JUNB KCNIP3 KRT8 LMO4 MN1 NECTIN4 PIP4K2C POU4F1 PPHLN1 PSRC1 RNF216 RNF32 SNRK SSMEM1 TAS2R8 TP53 TRIM21 TSGA13 WBP2NL ZBTB16
